Paper: PMC11128934
Source: Rummagene, which extracts columns of genes from supplementary tables. Genes are given as human symbols even where the study used another organism, and not in the table's order.

Column: mmc1.xlsx-Sheet1-BRMS1
Genes (320): HRC, IFI27, CDKN1A, IGF1, IL6, CCDC178, SIRPA, IL17A, TRIM31, ADCY10, CCN1, MNX1, BAK1, FAS, DAPK2, LATS1, LPAR1, TRAF2, RAC1, PARP1, SERPINA1, SRC, BSG, GLI2, RELA, RB1, BAX, GLO1, ABHD2, MGAT5, SESN3, NQO1, BMF, LGALS3, PIK3CG, SDCBP, FASN, CXCR4, BCL2L11, MCL1, AFP, PTHLH, TSG101, TLR3, PIK3R2, PTK2B, CDKN1B, HRAS, PYCARD, PRKCA, ITGB3, CDKN2A, HMOX1, UBE2C, ZNF304, NAT1, LGALS1, SFN, PRDX4, BST2, RAF1, TGFB1, CAV1, PIN1, KLF12, NTRK1, ERBB2, SKP2, ITGA2, ELK1, CEMIP, CDK11B, LRP1, BDNF, TNFSF10, CHEK2, CALR, MAPK11, CEACAM1, COL4A2, ITGA4, FN1, MET, NOTCH1, CYCS, SIK2, DOCK1, CEACAM3, E2F1, RBL2, PLG, HSP90B1, TNFRSF1A, BAD, BRCA2, EIF2AK3, EDA2R, PAK4, FADD, ABHD4, RHOG, CDH3, AKT2, EEF1A1, PTEN, TNFRSF12A, CSPG4, CTNNB1, KDR, YAP1, NRAS, THBS1, RANBP9, GLUD1, ROCK1, STAT3, TCF7L2, CPEB2, LAMA3, CCN2, PTGS2, PIK3CB, ZNF32, BCL2, SESN2, CSNK2A1, ETV4, ATF4, MSLN, PIK3R1, CDH2, ANKRD13C, BID, KDM3A, HAVCR2, MMP2, ITGA3, KL, ITGB1, CXCL12, ZEB2, MAPK3, AR, HTRA1, FASLG, XIAP, ZEB1, MMP11, CPT1A, PDGFRB, CEACAM6, ANXA5, SLC2A1, CDKN3, MYH9, COL13A1, VEGFA, ANGPTL4, TUBB3, DAPK1, SEMA7A, HMGA1, NFE2L2, OLFM3, CCR7, MMP13, PIK3R3, BAG1, MYC, EEF2K, PPP2R2A, SPINK1, VPS37A, HGF, HIF1A, TWIST1, SESN1, CRYAB, PDGFB, STK11, MAP2K1, CD36, EPHA2, PDK4, RHOA, HMCN1, PTPN1, ANGPTL2, NTRK2, TPM1, CASP9, IQGAP1, PRKCI, NTF3, TLE1, PAK1, TIMP1, CFLAR, ITGA5, PRKACA, PPARG, MMP9, TNFRSF10B, SATB1, SMAD4, CD151, PRKCQ, ITPRIP, MEGF11, EZH2, CD44, CASP8, TLN1, MTA1, MYBBP1A, CEACAM5, MAPK8, CEBPB, FGF2, CCAR2, MAVS, PDCD4, SNAI2, MAPK1, ZBTB7A, CBL, PPP2R1A, CASP3, PTPN11, BCAR1, DAP3, EGF, PAK3, CTNND1, PBK, HK2, ELANE, PLAU, BNIP3, CD63, APOBEC3G, PTK6, PRP4K, ABL1, LAMB3, SPIB, NOTCH3, SIRT1, SIK1, AKT1, MTDH, ITGB4, SHC1, YWHAZ, ITGA6, MTOR, CLDN1, CCND1, CLU, PHLDA2, RHOB, RIPK1, ITGAV, CDCP1, TP53, PAK2, PLK1, INHBB, BMP6, PPP1R13B, EGFR, ILK, BCL2L1, LTF, PPP2R2D, BIRC3, LAMC2, PPP2CA, CDH1, SIRT3, BRAF, PIK3CA, KRAS, IL1RAP, AKT3, GDF2, PTRH2, PTK2, SOD2, MUC1, LMO3, RPS6KB1, EPHB6, S100A4, MYO5A, PLAUR, CXCL8, RAD9A, BCL2L15, LTB4R2, CTTN, CASP6, MDM2, GRHL2, TLE5, PLAT, CASP10, CCN6, NOX4, ARHGEF7, CDK11A, SP1, VTN, CD24, ITGA8, BIRC5, IGF1R, EDIL3, BNIP3L, PPP2R5A
